Gene lists read by software from the paper's tables and supplementary files (Rummagene). Names were converted to human gene symbols, whatever the organism studied; row order is not kept.

Genes (8): CACYBP, S100A10, S100A6, S100A12, S100A9, S100A11, S100P, S100A8
Column: tjg-35-4-316.nxml-Table_1-Gene

Genes (21): S100A10, S100P, S100A9, S100A13, S100PBP, S100A2, S100A7, S100A6, S100Z, S100A5, S100A12, S100A11, S100G, S100A8, S100A16, S100B, S100A14, S100A4, S100A1, S100A3, S100A7A
Column: tjg-35-4-316.nxml-Table_2-S100_Family; tjg-35-4-316.nxml-Table_3-S100_Family; tjg-35-4-316.nxml-Table_4-S100_Family; tjg-35-4-316.nxml-Table_5-S100_Family; tjg-35-4-316.nxml-Table_6-S100_Family

Paper: PMC11114241
